Gene lists read by software from the paper's tables and supplementary files (Rummagene). Names were converted to human gene symbols, whatever the organism studied; row order is not kept.

Genes (7): ATP5PF F3 F7 F9 F5 F2 F8
Column: BMRI2014-547212.nxml--Batch_code
Caption: comes out as equal to or greater than the threshold value, that is, 0.89. **Table 5**  Statistical analysis of kinetics data of drug releaseRF1F2F3F4F5F6F7F8F9

Paper: PMC4228705
